Source: Rummagene, which extracts columns of genes from supplementary tables. Genes are given as human symbols even where the study used another organism, and not in the table's order.

Genes (50): ALDH1A1, ALDH8A1, ALX4, ANGPTL2, ANK2, ATF3, CCN3, CLDN14, CLDN2, COBL, COL28A1, DCHS2, EFR3B, EMILIN2, EPHA5, ERFE, FAT3, FOSB, GALM, GAREM2, GIPR, IL17RD, IRX6, KCNIP3, LINGO1, LIPC, LMX1B, MAN1A1, MYO7B, NFATC2, NMRK2, OVGP1, PER3, RNF125, SCARB1, SERPINF2, SHROOM2, SIGLEC15, SLC16A10, SLC3A1, SLC6A15, SLCO4C1, SLCO5A1, SMIM1, SUCNR1, TP53I11, TRIM71, TRPV2, TSPAN10, UST
Column: NIHMS2076735-supplement-2.xlsx-CRflag_RNA_NONO_TFE3-WT_UP-gene

Genes (49): ADAMTS16, ADAMTS2, ALDH1L1, ALOX5AP, AOC1, ATP8B4, BANK1, CACNA2D3, CDH13, CNTN6, COL6A5, DGKI, GPR132, GRIK2, INPP4B, LCP1, LRATD1, LRMDA, LRRC4C, LY96, MCC, MYO1D, NCF2, NPAS2, PARD3B, PIGR, PIK3CG, PLA1A, PRCD, PSG3, PSG4, PSG9, SERPINB7, SHH, SLC1A3, SLC28A3, SLC47A2, SLCO2A1, SLCO2B1, SV2B, TFE3, TG, TIE1, TLR5, TMC8, TSHZ2, TSPAN18, TTLL6, ZNF385B
Column: NIHMS2076735-supplement-2.xlsx-CRflag_RNA_NONO_TFE3-WT_dn-gene

Genes (50): ADGRL4, ALX4, ARRB2, ATF3, BAIAP2L2, BCAS4, CLDN2, CNTNAP1, CRY1, DSCAML1, EMILIN2, EREG, ERFE, GCHFR, GIPR, GRHL1, HOMER3, HS3ST1, IL17RD, KCNIP3, KIF21B, LAPTM5, MDM4, MREG, MROH6, NMRK2, NTM, OVGP1, PAK6, PER3, PKIB, RADX, RNF125, RNF157, RNF43, RPS6KA5, SCARB1, SH2B2, SH3RF3, SHANK1, SIGLEC15, SLC16A10, SLC16A7, SLC29A1, SMOC1, SORBS3, SPC24, STARD9, TBX15, TRIM71
Column: NIHMS2076735-supplement-2.xlsx-CR_flag_RNA_SFPQ_TFE3-WT_up-gene

Genes (49): ADAMTS2, ATP8B4, CHST2, CNTN6, CRISPLD1, DGKI, ELFN1, EMP1, FAT2, FSD2, FTH1, GLI1, GPR132, HRK, JPH2, JUP, KIF6, KLF12, LCP1, LY96, NCF2, NEURL2, NGF, NPAS2, OASL, PDZD2, PGCKA1, PHOSPHO1, PIGR, PIK3IP1, PLA1A, PSG4, PSG9, PTPRR, RAP1GAP, RASGRF1, ROBO2, SAMD5, SLC47A2, SLCO2B1, SNAI2, SPOCK2, STOX2, TFE3, TG, TMEM86A, TTLL6, ZNF385B, ZNF704
Column: NIHMS2076735-supplement-2.xlsx-CR_flag_RNA_SFPQ_TFE3-WT_dn-gene

Genes (50): ABCC8, ADGRB1, ADGRL2, ANGPTL2, C2orf72, CELF2, CHRM4, CLDN2, COBL, COL28A1, DKK1, DRAXIN, EMILIN2, EPHA5, FAM124A, FAM171B, FAT3, GAREM2, GIPR, GOLT1A, IGDCC3, IQGAP2, KCNIP3, LINGO1, LRRC4, MYO7B, NIM1K, NMRK2, PDE1B, PRUNE2, RASGRP3, RTN4RL2, SCARB1, SERPINF2, SH3PXD2A, SIGLEC15, SLC16A10, SLC2A2, SLC3A1, SLC6A15, SMIM32, SMPDL3B, SOX6, SPSB4, SUCNR1, TNFAIP6, TP53I11, TRIM71, UGT3A2, UST
Column: NIHMS2076735-supplement-3.xlsx-ATAC_RNA_NONO_TFE3-WT_up-gene

Genes (50): ADAMTS16, ADAMTS2, AJAP1, ARRDC4, ATP8B4, C3, CARD16, CD209, CEACAM1, CELF6, CNTN6, COL6A5, CSRNP3, DCDC2C, FLOT1, FOXP2, FSTL5, GLCCI1, GRIK2, ILDR1, LAMA4, LCP1, LRATD1, LRRC4C, MME, NCALD, NPR3, NPY4R2, OAS2, PIGR, PRCD, PRSS12, PSG3, PSG4, PSG9, ROBO4, RSAD2, SERTM2, SLC47A2, SLPI, TG, THSD7A, TLR5, TMEM132D, TNIP3, TP63, TSHZ2, TSPAN18, TTLL6, ZNF365
Column: NIHMS2076735-supplement-3.xlsx-ATAC_RNA_NONO_TFE3-WT_dn-gene

Genes (49): ADGRB1, ADGRL4, ARRB2, ATP6V0D2, AURKB, BAIAP2L2, CERS1, CLDN2, COBL, COL28A1, DRAXIN, DSCAML1, EMILIN2, EPHA5, FAM81A, GCHFR, GIPR, GLDC, HS3ST1, IL17RD, KCNIP3, MDM4, MROH6, NMRK2, NR1D1, NTM, OVGP1, PAK6, PAQR5, PER3, RNF125, RNF43, RTN4RL2, SCARB1, SH2B2, SH3RF3, SIGLEC15, SLC16A10, SLC16A7, SLC6A15, SMIM32, SMOC1, SMTNL2, SPC24, STARD9, TBX15, TIGD3, TINAG, TRIM71
Column: NIHMS2076735-supplement-3.xlsx-ATAC_RNA_SFPQ_TFE3-WT_up-gene

Genes (49): ACKR2, ADAMTS2, AJAP1, ANKRD34B, ARRDC4, BACH2, BCL2L15, C1S, C3, CD209, CD5L, CDH11, CEACAM1, CELF6, CNTN6, DAPP1, DCDC2C, DGKI, DOCK10, FLOT1, FOXP2, GLI1, HCN4, KIF6, LAMA4, LCN2, LCP1, LY96, MFAP3L, NPR3, ODAPH, PGCKA1, PRSS12, PSG4, PSG9, RASGRF1, ROBO2, RSAD2, SAMD5, SERPINI1, SERTM2, SLC22A1, SLPI, TG, THSD7A, TLR5, TMEM86A, ZNF365, ZNF385B
Column: NIHMS2076735-supplement-3.xlsx-ATAC_RNA_SFPQ_TFE3-WT_dn-gene

Paper: PMC12077596
